Paper: PMC6688989
Gene lists read by software from the paper's tables and supplementary files (Rummagene). Names were converted to human gene symbols, whatever the organism studied; row order is not kept.

Column: 41467_2019_11552_MOESM3_ESM.xlsx-Ganetespid-Unnamed_3
Caption: By employing a recently developed targeted quantitative proteomic method (Supplementary Fig. **1**)  Supplementary Data 1
Genes (43): DNAJA1 DNAJA2 DNAJA3 DNAJA4 DNAJB1 DNAJB11 DNAJB12 DNAJB14 DNAJB2 DNAJB4 DNAJB6 DNAJC1 DNAJC10 DNAJC11 DNAJC13 DNAJC14 DNAJC15 DNAJC2 DNAJC21 DNAJC25 DNAJC3 DNAJC5 DNAJC7 DNAJC8 DNAJC9 HSP90AA1 HSP90AB1 HSP90B1 HSPA14 HSPA2 HSPA4 HSPA4L HSPA8 HSPA9 HSPB1 HSPB8 HSPBP1 HSPD1 HSPE1 HSPH1 NDUFAF4 SELENOK SERPINH1

Column: 41467_2019_11552_MOESM3_ESM.xlsx-AT13387-Gene_Name
Caption: By employing a recently developed targeted quantitative proteomic method (Supplementary Fig. **1**)  Supplementary Data 1
Genes (43): DNAJA1 DNAJA2 DNAJA3 DNAJA4 DNAJB1 DNAJB11 DNAJB12 DNAJB14 DNAJB2 DNAJB4 DNAJB6 DNAJC1 DNAJC10 DNAJC11 DNAJC14 DNAJC19 DNAJC2 DNAJC21 DNAJC25 DNAJC3 DNAJC5 DNAJC6 DNAJC7 DNAJC8 DNAJC9 HSP90AA1 HSP90AB1 HSP90B1 HSPA12A HSPA14 HSPA2 HSPA4 HSPA8 HSPA9 HSPB1 HSPB8 HSPBP1 HSPD1 HSPE1 HSPH1 NDUFAF4 SELENOK SERPINH1

Column: 41467_2019_11552_MOESM3_ESM.xlsx-17-DMAG-Gene_Name
Caption: By employing a recently developed targeted quantitative proteomic method (Supplementary Fig. **1**)  Supplementary Data 1
Genes (45): DNAJA1 DNAJA2 DNAJA3 DNAJA4 DNAJB1 DNAJB11 DNAJB12 DNAJB14 DNAJB2 DNAJB4 DNAJB6 DNAJC1 DNAJC10 DNAJC11 DNAJC13 DNAJC14 DNAJC17 DNAJC19 DNAJC2 DNAJC21 DNAJC25 DNAJC3 DNAJC5 DNAJC6 DNAJC7 DNAJC8 DNAJC9 HSP90AA1 HSP90AB1 HSP90B1 HSPA12A HSPA14 HSPA2 HSPA4 HSPA8 HSPA9 HSPB1 HSPB8 HSPBP1 HSPD1 HSPE1 HSPH1 NDUFAF4 SELENOK SERPINH1

Column: 41467_2019_11552_MOESM4_ESM.xlsx-0-6h-Unnamed_2
Caption: in M14 cells after a 6-h treatment with ganetespib (Supplementary Fig. 6, Supplementary Data **2**)  Supplementary Data 2
Genes (38): DNAJA1 DNAJA2 DNAJA3 DNAJA4 DNAJB12 DNAJB4 DNAJC1 DNAJC10 DNAJC11 DNAJC12 DNAJC13 DNAJC14 DNAJC17 DNAJC19 DNAJC2 DNAJC3 DNAJC6 DNAJC7 DNAJC8 DNAJC9 HSP90AA1 HSP90AB1 HSP90B1 HSPA12B HSPA13 HSPA14 HSPA2 HSPA8 HSPA9 HSPB1 HSPB8 HSPBP1 HSPD1 HSPE1 HSPH1 NDUFAF4 SELENOK SERPINH1

Column: 41467_2019_11552_MOESM5_ESM.xlsx-Sheet1-Unnamed_3
Caption: to substantially decreased expression of DNAJB4, DNAJB12, and HSP47 (Supplementary Fig. 10a, Supplementary Data **3**)  Supplementary Data 3
Genes (37): DNAJA1 DNAJA2 DNAJA4 DNAJB1 DNAJB11 DNAJB12 DNAJB14 DNAJB2 DNAJB4 DNAJC10 DNAJC11 DNAJC14 DNAJC19 DNAJC2 DNAJC25 DNAJC3 DNAJC5 DNAJC6 DNAJC7 DNAJC8 DNAJC9 HSP90AA1 HSP90AB1 HSP90B1 HSPA14 HSPA2 HSPA4 HSPA8 HSPA9 HSPB1 HSPB8 HSPBP1 HSPD1 HSPE1 HSPH1 SELENOK SERPINH1

Column: 41467_2019_11552_MOESM7_ESM.xlsx-Figure_3-Unnamed_0; 41467_2019_11552_MOESM7_ESM.xlsx-Figure_3-Unnamed_6; 41467_2019_11552_MOESM7_ESM.xlsx-Figure_3-Unnamed_12; 41467_2019_11552_MOESM7_ESM.xlsx-Figure_3-Unnamed_18
Caption: Source Data
Genes (6): ALKBH5 DNAJB4 FTO HSPA1A METTL3 YTHDF3

Column: 41467_2019_11552_MOESM7_ESM.xlsx-Supplementary_Figure_4a-Supplementary_Figure_4a; 41467_2019_11552_MOESM7_ESM.xlsx-Supplementary_Figure_4a-Unnamed_6; 41467_2019_11552_MOESM7_ESM.xlsx-Supplementary_Figure_4a-Unnamed_12; 41467_2019_11552_MOESM7_ESM.xlsx-Supplementary_Figure_4a-Unnamed_18
Caption: Source Data
Genes (5): DNAJB12 DNAJB4 HSPA1A HSPB1 HSPH1
